Paper: PMC6013205
Source: Rummagene, which extracts columns of genes from supplementary tables. Genes are given as human symbols even where the study used another organism, and not in the table's order.

Column: pone.0199350.s002.docx-5-Gene
Caption: SNP per linkage block (r2≥0.8), 41 SNPs were selected for genotyping (Table A in **S2 File**)  (Table A) Complete list of genotyped SNPs in candidate genes, with information about all linked missense SNPs (r2 ≥ 0.8) and the location in protein domains. NMD: nonsense mediated decay; * Variant Effect Predictor by Ensembl http://www.ensembl.org/Homo_sapiens/Tools/VEP (Table B) Population Description. a Z statistics: Wilcoxon Rank-Sum-Test; b Chi-square; event = recurrence, metastasis, death. (Table C) Genotype distribution of all analysed SNPs in the Czech case-control population: Risk and Survival analysis. CRC Risk: Data adjusted for age of diagnosis and sex. Overall Survival and Event free Survival: Data adjusted for age of diagnosis and sex, grade and stage. Nominal significance at p ≤ 0.05; significance level corrected for multiple testing at p ≤ 0.001. (Table D) mRNA Expression for the most promising candidate genes: Study data and reported somatic mutations for CRC-associated NLRs. (Table E) CRC risk and Overall survival pM0: Comparison of the SNPs with p ≤ 0.05 in the Czech discovery set with GWAS results from the Scottish and DACHS replication sets. Amino acid changes are given as <> with the amino acid position indicated. Nominal significance at p ≤ 0.05.(DOCX)  Click here for additional data file
Genes (5): NLRP2, NLRP13, NLRC5, NLRP3, NLRP5
